Paper: PMC7485580
Source: Rummagene, which extracts columns of genes from supplementary tables. Genes are given as human symbols even where the study used another organism, and not in the table's order.

Column: v1.xml-Table_2-New_Name
Genes (31): ADGRA1, ADGRA2, ADGRA3, ADGRB1, ADGRB2, ADGRB3, ADGRD1, ADGRD2, ADGRE1, ADGRE2, ADGRE3, ADGRE5, ADGRF1, ADGRF3, ADGRF4, ADGRF5, ADGRG1, ADGRG2, ADGRG3, ADGRG4, ADGRG5, ADGRG6, ADGRG7, ADGRL1, ADGRL2, ADGRL3, ADGRL4, ADGRV1, CELSR1, CELSR2, CELSR3

Column: v1.xml-Table_2-Aliases
Genes (18): ADGRA1, ADGRA3, ADGRB1, ADGRB2, ADGRB3, ADGRD1, ADGRD2, ADGRE3, ADGRF1, ADGRF3, ADGRF4, ADGRG1, ADGRG3, ADGRG4, ADGRG5, ADGRG6, ADGRG7, ADGRL4
